Gene lists read by software from the paper's tables and supplementary files (Rummagene). Names were converted to human gene symbols, whatever the organism studied; row order is not kept.

Genes (16): CD27, CD33, CD8A, IL7R, B3GAT1, CD28, CD226, LAG3, CD19, CCR7, NCAM1, CD14, CD4, IL3RA, ENTPD1, TIGIT
Column: Table_2.docx-0-Antigen
Caption: Click here for additional data file

Paper: PMC7952976
